Paper: PMC3710520
Gene lists read by software from the paper's tables and supplementary files (Rummagene). Names were converted to human gene symbols, whatever the organism studied; row order is not kept.

Column: v1.xml-Table_2-Gene
Genes (23): AKAP9 CACNA1C CACNA2D1 CACNB2 CALM1 CALM2 CAV3 DLG1 GPD1L HCN4 KCND3 KCNE1 KCNE2 KCNE3 KCNE5 KCNJ5 KCNJ8 RANGRF SCN1B SCN3B SCN4B SNTA1 TRDN
